Paper: PMC9874654
Gene lists read by software from the paper's tables and supplementary files (Rummagene). Names were converted to human gene symbols, whatever the organism studied; row order is not kept.

Column: JEX2-1-e58-s001.xlsx-Table_S2-Unnamed_2
Caption: of each protein was calculated by label‐free quantification based on weighted total spectra (Table **S1**)  Supporting information  Click here for additional data file
Genes (33): ADK, ATP5F1B, CALR, CANX, CKAP4, CKMT1A, DIAPH2, DNM1L, EPHX1, ERLIN2, FAS, GLRX3, GMFB, HSPA9, HSPD1, HSPE1, IQGAP3, KDM5B, OAT, PDIA3, PDIA4, PGRMC1, PHB1, PHB2, RPN1, RPN2, RTN4, SCARB2, SHMT2, SMC3, STOML2, VDAC1, VDAC2

Column: JEX2-1-e58-s001.xlsx-Table_S3-Unnamed_2
Caption: of each protein was calculated by label‐free quantification based on weighted total spectra (Table **S1**)  Supporting information  Click here for additional data file
Genes (49): AHSA1, ASNS, BAG5, CALCOCO2, CD109, CD63, CHMP4A, CIB1, CNTN1, DIP2A, DNAJC7, DOCK7, EFNB1, EXOC5, FAM234A, GALK1, GCA, GJA1, GJC1, HGS, KCTD12, LRRC57, NDRG1, NEDD4L, NHERF2, PCMT1, PEF1, PLSCR1, PPAT, PSMA2, PSMA6, PSMB6, PTX3, RPS18, RPS5, RUVBL1, SEPTIN9, SLC6A15, SNX18, SNX27, SOD1, STAM, STAMBP, STUB1, TFRC, TOM1L1, ULBP2, VAMP3, YKT6
